Paper: PMC11907924
Source: Rummagene, which extracts columns of genes from supplementary tables. Genes are given as human symbols even where the study used another organism, and not in the table's order.

Column: 12964_2025_2107_MOESM1_ESM.xlsx-Phosphoproteomics_2h_Quanti-gene
Genes (1808): AAAS AAGAB AAK1 AATF ABCB8 ABCC12 ABCF1 ABI1 ABL1 ABL2 ACACA ACADS ACD ACIN1 ACLY ACOT4 ACSS2 ADAM17 ADARB1 ADAT3 ADCYAP1 ADD1 ADD2 ADD3 ADGB ADGRA1 ADNP ADRA2C AFDN AFF1 AFG1L AGAP2 AGAP6 AGER AGFG1 AHCTF1 AHNAK AHSA1 AIF1 AIMP2 AKAP11 AKAP3 AKAP6 AKAP8 AKAP8L AKIRIN2 AKNA AKNAD1 AKT1S1 ALDOA ALKBH8 ALMS1 ALYREF AMDHD1 AMER1 AMER3 ANAPC1 ANK2 ANK3 ANKHD1 ANKMY2 ANKRD17 ANKRD36B ANKRD50 ANKRD55 ANKS1A ANLN ANO8 ANP32B ANXA4 AP2A1 AP3D1 APBB1IP APEH API5 APOBR ARAF ARAP1 ARAP3 ARF5 ARFGAP2 ARGLU1 ARHGAP1 ARHGAP12 ARHGAP15 ARHGAP17 ARHGAP19 ARHGAP20 ARHGAP21 ARHGAP28 ARHGAP35 ARHGAP4 ARHGAP45 ARHGAP9 ARHGEF16 ARHGEF18 ARHGEF2 ARHGEF6 ARID1A ARID3A ARID5A ARL3 ARL6IP4 ARMC5 ARPC1B ARPP19 ARRB1 ASF1B ASMTL ASPM ASPSCR1 ASTE1 ASTN2 ATAD5 ATF2 ATF7IP ATG13 ATG16L1 ATG4B ATP1A2 ATP5F1C ATRIP ATXN2L BACC1 BAG1 BAG6 BAHCC1 BANP BAP1 BAZ1B BAZ2A BBX BCKDHA BCKDK BCL11A BCL2L11 BCL7B BCL7C BCLAF1 BEGAIN BEST4 BET1 BET1L BICD2 BIN2 BIRC6 BLOC1S3 BLTP1 BLTP3B BMAL1 BMP2K BMS1 BNIP2 BOD1L1 BOP1 BORA BRAF BRAT1 BRCA2 BRD1 BRD3 BRD4 BRD9 BRF1 BRSK2 BRWD1 BTBD7 BTBD8 BTK BTRC BUD13 BYSL C12orf42 C12orf43 C16orf54 C1orf116 C1orf174 C1orf35 C1orf52 C2CD2L C2CD3 C2orf15 C8B C8orf48 C9orf78 CAAP1 CAD CADPS CAMK2A CAMKK2 CAMSAP1 CAMTA1 CANX CAP1 CAP2 CARHSP1 CARMIL1 CARMIL3 CASC3 CASP8AP2 CBFA2T3 CBL CBLB CBX1 CBX3 CBY3 CCAR2 CCDC158 CCDC166 CCDC178 CCDC25 CCDC38 CCDC43 CCDC6 CCDC78 CCDC81 CCDC83 CCDC86 CCDC88A CCDC88B CCDC90B CCDC91 CCM2 CCNB3 CCNL1 CCNL2 CCNY CCNYL1 CCP110 CCR1 CCSER1 CD2AP CD2BP2 CD40LG CD44 CD58 CDC42EP3 CDC42EP4 CDCA3 CDCA5 CDCA7 CDCA8 CDK11A CDK12 CDK13 CDK17 CDK18 CDK3 CDK7 CDR2 CDYL CEACAM6 CEBPE CEBPZ CELF1 CEMIP2 CENPA CENPC CEP152 CEP162 CEP170 CEP295 CEP43 CERKL CFAP77 CFL1 CHAF1A CHAF1B CHAMP1 CHCHD3 CHD4 CHD8 CHERP CHMP2B CHMP3 CHRM5 CHTF18 CIAPIN1 CIC CIRBP CIRSR CIZ1 CLASP1 CLASP2 CLASRP CLCA4 CLIP1 CLNS1A CLSPN CLTA CNOT12 CNTN1 COBL COIL COL19A1 COL22A1 COL27A1 COL4A2 COL5A2 COPB2 CPA6 CPB1 CPSF2 CPSF4L CR2 CROCC CRTC2 CSF1R CSRP1 CSTF3 CTBP2 CTNNA1 CTNND1 CTPS1 CTR9 CUL3 CUL4A CWC15 CWC22 CWC25 CYP1A2 CYRIB DACH1 DAP DAXX DBN1 DBNL DBR1 DCP1A DCP1B DDB2 DDI2 DDX17 DDX21 DDX23 DDX24 DDX3X DDX3Y DDX41 DDX42 DDX46 DDX54 DEK DENND11 DENND4A DENND4C DGCR8 DGKZ DGLUCY DHODH DHX16 DHX35 DHX38 DHX9 DICER1 DIDO1 DIP2B DIP2C DKC1 DMAP1 DMWD DNAAF1 DNAH3 DNAH6 DNAH7 DNAH9 DNAJB2 DNAJC1 DNAJC2 DNAJC5 DND1 DNHD1 DNM1L DNMT1 DNPH1 DNTTIP2 DOCK10 DOCK2 DOCK4 DOCK8 DOK2 DOK3 DOLPP1 DOT1L DPF2 DPY19L2 DPYSL2 DPYSL3 DPYSL4 DRC7 DSC3 DSCAM DSN1 DTD1 DTNA DTX4 DUSP18 DUSP4 DVL2 DYNC1LI1 DYNLT4 DYRK1B E2F8 EAF1 EAF2 EBAG9 ECHDC1 EDC4 EDF1 EEF1B2 EEF1D EEF2 EFHD2 EFR3B EGFLAM EHBP1 EHBP1L1 EHD4 EHMT2 EIF2A EIF2B5 EIF2S2 EIF3A EIF3B EIF3C EIF3G EIF3H EIF4B EIF4EBP1 EIF4EBP2 EIF4ENIF1 EIF4G1 EIF4G2 EIF4G3 EIF5B EIF6 ELAVL1 ELF1 ELF4 ELFN2 ELL EML2 EML3 ENDOG ENKUR ENSA ENTR1 EOMES EP400 EPB41 EPB41L2 EPB41L3 EPB41L5 EPHA1 EPHB2 EPN1 EPRS1 EPS15 EPS15L1 EPS8L2 ERCC5 ERG ERMN ESCO2 ESF1 ESPL1 ESYT1 ESYT2 ETV3 ETV6 EVI2B EVL EVPL EWSR1 EXOC5 EXOSC9 EZH2 F10 F5 FAAP100 FAM114A2 FAM117A FAM135A FAM174C FAM193B FAM53B FAM53C FAM76B FANCM FARP2 FAT2 FBF1 FBH1 FBXL15 FBXO21 FCHO1 FCHSD2 FFAR4 FGD3 FGF14 FH FHIP1B FIP1L1 FKBP15 FLG FLI1 FLII FLNA FLYWCH2 FMN2 FMNL1 FNBP1 FNBP1L FNBP4 FOSL2 FOXJ3 FOXK1 FOXK2 FREM3 FRMPD1 FRMPD3 FRMPD4 FSCN1 FSD1L FTH1 FTSJ3 FXR2 FYB1 FYTTD1 G3BP1 GAB2 GABRP GALNT13 GALNT2 GAPDH GAPVD1 GATAD2A GATAD2B GBF1 GBX1 GFI1 GFPT1 GIGYF1 GIGYF2 GIT1 GIT2 GKAP1 GLE1 GLIS2 GLYR1 GMIP GNAS GNL1 GNL3L GOLGA4 GOLGA8B GOLGB1 GOLM2 GPALPP1 GPATCH8 GPN1 GPR183 GPR50 GPRASP1 GRIP1 GRIPAP1 GRK2 GRK6 GSE1 GSK3B GSR GTF2F1 GTF2F2 GTF2I GTF3C2 GTF3C5 GTPBP1 H1-10 H1-2 H1-3 H1-4 H1-5 H1-7 H2BC13 HABP4 HACD3 HACL1 HARS2 HAT1 HAUS6 HCFC1 HCK HCLS1 HDAC1 HDAC2 HDAC4 HDAC9 HDGF HDGFL2 HDLBP HEATR4 HELQ HERC1 HERC2 HIC1 HIRIP3 HIVEP2 HIVEP3 HJURP HLA-C HMBOX1 HMCN2 HMG20A HMGA1 HMGCS1 HMGN1 HMGN3 HMGXB4 HMX3 HNRNPA1 HNRNPA2B1 HNRNPA3 HNRNPC HNRNPD HNRNPH2 HNRNPK HNRNPM HNRNPU HNRNPUL1 HNRNPUL2 HRNR HS1BP3 HSF1 HSP90AA1 HSP90AB1 HSPA2 HSPB1 HSPBP1 HSPH1 HTATSF1 HTR2C HUWE1 HYCC2 HYDIN IARS1 ICA1 IFT52 IGF2BP1 IGF2BP2 IGF2R IGSF10 IL16 IL17RA IL1RAP IL2RA ILF3 IMPDH1 IMPDH2 INCENP INPP5D INTS1 INTS3 IPCEF1 IQGAP2 IQSEC1 IQSEC3 IRAG2 IRF2BP1 IRF2BP2 IRF2BPL IRF3 IRF8 IRS2 ITGA4 ITGA5 ITK ITPKB ITPR1 ITPRID2 ITSN2 IWS1 IZUMO1 JADE1 JAG1 JAKMIP3 JCAD JMJD1C JPT1 JUND KALRN KANK3 KAT6A KCNG3 KCNIP3 KCNK12 KCNT2 KCTD12 KDM1A KDM2A KDM2B KDM3B KDM5A KHDRBS1 KHSRP KIAA0232 KIAA0319 KIAA0319L KIAA0930 KIAA1143 KIAA1671 KIF11 KIF16B KIF1A KIF2C KIF4A KIF5A KIFC1 KIFC2 KIN KLC1 KLC2 KLC4 KLF11 KLF15 KLF16 KLHDC8A KLK11 KMT2A KMT2B KNOP1 KPNA2 KPNA3 KPNB1 KRI1 KRT13 KRT24 L1TD1 L3MBTL2 LAIR1 LAMA1 LAMA2 LAMTOR1 LARP1 LARP4 LARP4B LARP7 LAS1L LASP1 LAT2 LATS1 LBP LBR LCE1A LCP1 LCP2 LEMD3 LENG1 LEO1 LHCGR LIF LIG1 LIG3 LIMA1 LIMD2 LIN52 LIN7A LLGL2 LMNA LMNB1 LMNB2 LMO7 LNPEP LRCH1 LRCH3 LRCH4 LRFN2 LRGUK LRRC27 LRRC47 LRRC66 LRRC7 LRRFIP1 LRRFIP2 LRRN4 LRWD1 LSM12 LSM14A LSP1 LUC7L LUC7L2 LUZP1 LYAR LYN LYSMD2 LYSMD3 LYST MACF1 MACIR MACROD2 MACROH2A1 MADCAM1 MAGEB2 MAN2C1 MAP1B MAP1S MAP2K2 MAP3K2 MAP3K20 MAP3K7 MAP4 MAP4K3 MAP7D1 MAPK1 MAPK3 MAPK6 MAPK8IP1 MAPRE1 MAPT MARCKS MARCKSL1 MARCO MARK1 MARK2 MARK3 MAST3 MATR3 MBD1 MBD3 MBLAC2 MBP MCM2 MCM3 MCM3AP MCM4 MCM6 MCMBP MCRIP1 MCRS1 MCTP1 MDC1 MED1 MEF2C MEF2D MELK MEPCE METTL3 METTL9 MFAP1 MFSD2B MGA MGAT4B MIA2 MICAL1 MICAL3 MICALL1 MIDEAS MINK1 MIS18BP1 MISO1 MKI67 MLF2 MLLT1 MLLT10 MMRN1 MNAT1 MNT MOB1A MON1B MORC2 MPHOSPH8 MRE11 MSH6 MSN MST1R MTA1 MTA3 MTCL1 MTDH MTERF1 MTFMT MTFR1L MTMR10 MTOR MTSS1 MTSS2 MUC16 MUC6 MUCL3 MYBBP1A MYBPC2 MYC MYCBP2 MYEF2 MYH4 MYH7 MYH9 MYL9 MYLK3 MYO18A MYO18B MYO1B MYO1F MYO1G MYO9B MYRF MYZAP MZT2A N4BP1 NAB1 NACA NADK NAF1 NAIF1 NAP1L1 NAP1L4 NASP NAV1 NAV2 NBN NBPF3 NCAPG NCAPH2 NCBP1 NCBP3 NCF2 NCK1 NCOA3 NCOA5 NCOR1 NCOR2 NDE1 NDRG1 NDRG2 NDRG3 NDUFS1 NECTIN1 NEDD4L NEK1 NEK3 NEK9 NELFA NELFB NELFE NF2 NFATC2IP NFIC NFKB1 NFRKB NHERF1 NIBAN1 NIBAN2 NIFK NIPBL NKAP NKTR NKX3-1 NKX3-2 NLRC5 NMD3 NME2 NMT1 NMUR1 NOAZFP NOB1 NOC2L NOL11 NOL12 NOL3 NOL7 NOL8 NOLC1 NONO NOP14 NOP2 NOP56 NOP58 NOPCHAP1 NOVA1 NPM1 NRBP1 NRDC NRF1 NRXN2 NRXN3 NSF NSFL1C NSRP1 NSUN2 NT5C1B NUB1 NUCB2 NUCKS1 NUCLEOLIN NUF2 NUFIP1 NUFIP2 NUMA1 NUMBL NUP155 NUP214 NUP35 NUP50 NUP98 NYAP1 OBSCN OCIAD1 ODF2L OFD1 OGFR OR52E6 OR8J2 OSBP OSTF1 OTOP2 OTUD4 OTUD5 OXR1 P2RY8 P4HA1 PABIR1 PABIR2 PABPN1 PACRGL PAG1 PAGR1 PAK1 PAK2 PALM2AKAP2 PANK2 PAQR8 PARN PARP1 PARP15 PATL1 PAXX PBDC1 PBRM1 PBX2 PCARE PCBP1 PCBP2 PCDHGA12 PCDHGC3 PCF11 PCLO PCM1 PCNP PCYT1A PCYT1B PDAP1 PDCD4 PDCD5 PDCL PDE4C PDHA1 PDIA6 PDLIM1 PDLIM2 PDPK1 PDS5A PDS5B PDYN PDZD8 PEA15 PELP1 PEX19 PGK1 PGM1 PGM3 PGRMC1 PGRMC2 PHACTR2 PHACTR4 PHC3 PHF10 PHF11 PHF2 PHF20 PHF3 PHF6 PHF8 PHIP PHLDB1 PHRF1 PI4KB PIAS1 PICK1 PIK3AP1 PIK3C2A PIK3R1 PIKFYVE PIN4 PITX1 PKD1L3 PKM PKN1 PKP2 PKP4 PLA2G4A PLA2G4E PLEC PLEK PLEKHA5 PLEKHO2 PLIN3 PLIN4 PLPPR3 PLTP PML PNISR PNKP PNMA5 PNN POGZ POLD3 POLDIP3 POLH POLR1F POLR1G POLR2A POLR2B POLR2K POLR2M POLR3H POTEG POU2F1 POU3F1 PPA2 PPAN PPFIA1 PPHLN1 PPIG PPIL4 PPM1H PPP1CA PPP1R10 PPP1R12A PPP1R12C PPP1R13L PPP1R16A PPP1R18 PPP1R2 PPP1R2B PPP1R35 PPP1R3D PPP1R9B PPP2R2B PPP2R5D PPP6R3 PRAG1 PRAM1 PRCC PRDM16 PRDM2 PRKAA1 PRKACB PRKAR1A PRKAR2A PRKAR2B PRKCA PRKCD PRKD2 PRKDC PRKRA PRMT8 PROB1 PROSER2 PRP4K PRPF31 PRPF38A PRPF38B PRPF6 PRPF8 PRPSAP2 PRR12 PRRC2A PRRC2B PRRC2C PRSS21 PSAP PSAT1 PSD PSD4 PSG3 PSIP1 PSMA3 PSMB10 PSMD2 PSPC1 PTGES3 PTK2B PTPN12 PTPN14 PTPN2 PTPN6 PTPN7 PTPRA PTPRC PTPRE PTTG2 PUM1 PUM2 PWP1 PWWP2A PXN QSOX2 R3HDM1 R3HDM2 RAB11FIP1 RAB11FIP2 RAB29 RAB44 RAD18 RAD21 RAD23A RAD23B RAD50 RAF1 RALBP1 RALY RANBP2 RANBP3 RANGAP1 RAP1GAP2 RAPGEF6 RAPH1 RASA3 RASAL3 RASGRP2 RASSF2 RAVER1 RB1 RBBP6 RBBP8 RBM10 RBM12B RBM14 RBM15 RBM15B RBM17 RBM23 RBM25 RBM27 RBM33 RBM39 RBM4 RBM5 RBM7 RBMX RBMXL1 RBMXL3 RCAN3 RCC1 RCC1L RCOR1 RCOR3 RCSD1 RD3 RDH11 RDX REEP4 REN REPS1 RET RETREG2 RETREG3 REV1 RFC1 RFFL RGL1 RGPD4 RGPD5 RGS14 RGS7 RHO RIC8A RIF1 RIN1 RIOK1 RIPK3 RIPOR1 RNF113A RNF169 RNF180 RNF20 RNF224 RNF25 RNF4 RNPEPL1 RNPS1 RPGR RPL12 RPL14 RPL18 RPL22L1 RPL23A RPL28 RPL4 RPLP0 RPLP2 RPRD1B RPRD2 RPS17 RPS3 RPS6 RPS6KA1 RPS6KA3 RPS6KA4 RPTOR RPUSD2 RREB1 RRM2 RRP12 RRP1B RRP8 RSF1 RSL1D1 RSRC2 RTN1 RTN2 RUNX1 RUNX2 RYR1 SACK1B SACK1H SAFB SAFB2 SAMD1 SAMHD1 SAMSN1 SARNP SART1 SASH1 SASH3 SATB1 SATB2 SBNO1 SC5D SCAF1 SCAF11 SCAF4 SCFD1 SCHIP1 SCIN SCML4 SCN11A SCN3A SCRIB SDAD1 SDCCAG8 SDE2 SEBOX SEC16A SEC22B SEC31A SEC61B SEC62 SELENOO SEMA3E SEMA6D SEMG2 SENP3 SEPTIN4 SERBP1 SERPINA5 SERPINA7 SERPINB8 SET SETD1A SETD2 SETD5 SETX SF1 SF3A1 SF3B1 SF3B2 SFSWAP SGO1 SGTA SH3BP1 SH3BP5 SH3BP5L SH3GL1 SH3KBP1 SHANK1 SHC1 SHKBP1 SHOX SHROOM3 SIAH1 SIN3B SIPA1 SIPA1L2 SIRT2 SIRT5 SKA1 SKA3 SKAP2 SKIC2 SKIL SKP1 SLC1A5 SLC25A32 SLC35H1 SLC38A1 SLC4A11 SLC4A1AP SLC4A2 SLC7A2 SLC9A1 SLCO2B1 SLIRP SLITRK1 SLTM SLX4 SMAP2 SMARCA2 SMARCA4 SMARCA5 SMARCAD1 SMARCC1 SMARCC2 SMC4 SMC5 SMC6 SMG9 SMN1 SMO SMTNL2 SMURF1 SMYD5 SNCA SNCB SNIP1 SNRK SNRNP200 SNRNP70 SNTB1 SNW1 SNX1 SNX17 SNX5 SNX6 SOCS7 SON SORBS3 SOWAHD SOX3 SP100 SP110 SP2 SPAG17 SPAG5 SPAG9 SPATA18 SPECC1 SPECC1L SPEN SPG11 SPINDOC SPN SPTAN1 SPTBN1 SQSTM1 SREBF2 SREK1 SRF SRFBP1 SRGN SRP72 SRPK1 SRRM1 SRRM2 SRRT SRSF1 SRSF10 SRSF11 SRSF2 SRSF3 SRSF4 SRSF6 SRSF7 SRSF8 SRSF9 SSB SSBP4 SSH3 SSR1 SSRP1 ST13 ST6GALNAC4 STAG2 STARD9 STAT5A STAT5B STEAP4 STEEP1 STIM1 STIP1 STK10 STK11 STK11IP STK17A STK24 STK3 STK36 STK39 STK4 STMN1 STOX2 STRAP STRBP STRC STRIP1 STRIP2 STRN4 STUB1 STX12 STX19 STX1B STXBP5 SUDS3 SUPT16H SUPT5H SUPT6H SURF2 SURF6 SUV39H1 SYAP1 SYDE1 SYK SYMPK SYNE1 SYNJ1 SYNPO SYNRG SYTL1 SYVN1 SZRD1 TACC2 TACC3 TAF12 TAF1A TAF2 TAF3 TAF4B TAGLN3 TAMALIN TANK TAOK1 TAOK3 TAPBPL TARBP2 TARDBP TAS2R8 TBC1D1 TBC1D10A TBC1D10B TBC1D15 TBC1D32 TBC1D4 TBC1D5 TBC1D9B TBCCD1 TCEA1 TCEAL3 TCF20 TCF3 TCN1 TCOF1 TDP1 TDRD12 TEP1 TERF2 TERF2IP TEX14 TEX30 TFAP4 TFDP1 TFDP3 TFEB TFIP11 TFPT TGFBR2 TGIF1 TGM3 TGOLN2 THOC2 THOC5 THRAP3 THUMPD1 TIMELESS TJAP1 TJP1 TJP2 TLE3 TLE4 TLN1 TLR2 TMC8 TMCC1 TMEM167B TMEM236 TMEM25 TMEM43 TMEM87A TMF1 TMOD3 TMPO TMPRSS5 TMSB4X TMX1 TNFSF11 TNIK TNRC18 TNRC6B TOE1 TOM1 TOMM70 TOP2A TOP2B TOR1AIP1 TOR4A TP53BP1 TP53BP2 TP53I11 TP73 TPD52 TPD52L2 TPI1 TPR TPST1 TPX2 TRA2A TRA2B TRAFD1 TRAK1 TRIM24 TRIM25 TRIM28 TRIM56 TRIP10 TRIP12 TRIR TRPC6 TRPM6 TRRAP TSC22D4 TTC28 TTC33 TTLL12 TTLL5 TUBA1C TUBA4A TUBA8 TUBB2B TUBB3 TUBB8 TUT7 TXLNA TXNDC2 TYK2 UACA UBA1 UBAP2L UBE2J1 UBE2O UBE2Q1 UBE4B UBL7 UBN2 UBR2 UBR3 UBR4 UBR5 UBXN10 UBXN7 UCHL3 UFD1 UFL1 UGGT1 UHRF1 ULK1 ULK2 UNC13D UNC93B1 UNG UPK3BL1 URI1 USO1 USP10 USP15 USP16 USP20 USP24 USP31 USP7 USP8 USPL1 UTP14A UTP18 VAMP4 VAPA VASH1 VASP VCL VDAC1 VEPH1 VIL1 VIM VIPAS39 VIRMA VPS4B VPS72 VPS9D1 VRK3 VWA7 WAPL WAS WASHC2C WBP11 WDHD1 WDR13 WDR44 WDR45 WDR55 WDR62 WDR70 WDR75 WDR77 WEE1 WIPF1 WIZ WNK1 WNK2 WNK3 WNT8B WRAP53 WRNIP1 WTAP WWP2 XIRP2 XPC XRCC1 XRN2 YBX1 YBX3 YJU2 YRDC YTHDC1 YWHAE YY1 ZBTB21 ZBTB7A ZC3H11A ZC3H13 ZC3H14 ZC3H15 ZC3H18 ZC3H4 ZC3HAV1 ZC3HC1 ZDHHC5 ZEB2 ZFAND5 ZFHX4 ZFP36L1 ZFP36L2 ZFP37 ZFP91 ZFYVE1 ZFYVE19 ZHX3 ZKSCAN1 ZKSCAN2 ZMYM4 ZMYND15 ZMYND8 ZNF106 ZNF148 ZNF18 ZNF180 ZNF185 ZNF217 ZNF22 ZNF318 ZNF326 ZNF385C ZNF395 ZNF473 ZNF516 ZNF592 ZNF609 ZNF644 ZNF670 ZNF687 ZNF700 ZNF709 ZNF740 ZNF75A ZNF768 ZNF800 ZNHIT3 ZNHIT6 ZNRF2 ZRANB2 ZSWIM2 ZYX

Column: 12964_2025_2107_MOESM1_ESM.xlsx-Phosphoproteomics_24_Quanti-gene
Genes (1165): AAAS AAK1 AATF ABCC12 ABCF1 ABI1 ABL2 ACACA ACIN1 ACLY ACSF2 ACSS2 ACTA1 ADAM17 ADARB1 ADD1 ADD2 ADD3 ADGB ADGRA1 ADRA2C AFDN AGAP2 AGER AGFG1 AHNAK AIF1 AKAP11 AKAP3 AKAP8 AKIRIN2 AKT1S1 ALDOA ALMS1 ANK3 ANKFY1 ANKRD17 ANKRD42 ANKRD55 ANLN ANO8 ANP32B AOPEP AP3D1 APBB1IP API5 APOBR ARAF ARAP1 ARFGAP2 ARGLU1 ARHGAP1 ARHGAP15 ARHGAP17 ARHGAP23 ARHGAP31 ARHGAP35 ARHGAP4 ARHGAP45 ARHGAP9 ARHGEF18 ARHGEF2 ARHGEF6 ARID1A ARID3A ARL3 ARL6IP4 ARPC1B ARPP19 ARRB1 ASF1B ASIC1 ASPM ASTN2 ATAD3A ATF2 ATF7IP ATG4B ATP5F1C ATP8A1 ATRIP ATXN2L AXL BACC1 BAG6 BAHCC1 BAIAP2 BAZ1B BBX BCKDHA BCKDK BCL7C BCL9L BCLAF1 BICD2 BIN2 BIRC6 BNIP2 BNIP3 BOD1L1 BOP1 BRAF BRAT1 BRD3 BRD4 BRD9 BRPF1 BRSK2 BTBD8 BTK BUB1B BUD13 C16orf54 C1orf35 C1orf52 C20orf96 C2CD5 C8orf48 C9orf78 CAAP1 CAD CAMKK2 CANX CAP1 CARHSP1 CASP8AP2 CBFA2T3 CBLB CBX1 CBX3 CBX5 CBY3 CCAR2 CCDC25 CCDC6 CCDC86 CCDC88A CCDC88B CCNL1 CCNL2 CCNY CCNYL1 CCSER1 CCT4 CD2BP2 CD44 CDC42EP4 CDCA5 CDK11A CDK11B CDK12 CDK13 CDK18 CDK3 CDRT4 CDYL CEBPE CENPF CEP170 CEP295 CFAP57 CFL1 CHAF1A CHAF1B CHAMP1 CHCHD3 CHD8 CHERP CHMP2B CHMP3 CHRM5 CHTF18 CIAPIN1 CIC CLASP1 CLASP2 CLASRP CLIP1 CLK3 CLNS1A CLSPN CLSTN2 CNTN4 COIL COL4A3 COL6A1 COL7A1 COPB2 CPA6 CRNKL1 CRTC2 CSRP1 CSTF3 CTBP2 CTNNA1 CTNND1 CTPS1 CTR9 CUL4A CUL4B CWC15 CWC22 CYP1A2 CYP2C18 DAP DAXX DBN1 DBNL DCP1A DCTN4 DCX DDB2 DDI2 DDX17 DDX21 DDX23 DDX24 DDX3Y DDX41 DDX42 DDX46 DDX54 DEK DENND4A DENND4C DGCR8 DGLUCY DHX16 DHX57 DIDO1 DKC1 DMAP1 DMWD DNAJC1 DNAJC2 DNAJC5 DND1 DNM1L DNM2 DNMT1 DNPH1 DNTTIP2 DOCK10 DOCK2 DOCK6 DOCK8 DOK3 DOT1L DPF2 DPYSL2 DPYSL3 DSN1 DST DTD1 DYNC1LI1 DYRK1B EAF1 EBAG9 EDC4 EEF1B2 EEF1D EEF2 EFCAB6 EFHD2 EGFLAM EHBP1 EHBP1L1 EIF2A EIF2B5 EIF3A EIF3B EIF3C EIF3G EIF4EBP1 EIF4EBP2 EIF4ENIF1 EIF4G1 EIF4G2 EIF4G3 EIF5B ELF1 ELF4 ELL EML3 EN2 ENKUR ENSA ENTREP2 EPB41 EPB41L2 EPB41L3 EPHB2 EPN1 EPRS1 EPS15 EPS15L1 ERCC5 ESCO2 ESF1 ESPL1 ESYT1 ESYT2 ETV6 EVI2B EVL EXOSC9 FAAP100 FAM117A FAM174C FAM53B FAM76B FANCM FAT1 FBH1 FBLN2 FBXL15 FBXO21 FBXW8 FFAR4 FGD3 FIP1L1 FKBP15 FLI1 FLII FLNA FLYWCH2 FMNL1 FNBP4 FOSB FOSL2 FOXJ3 FOXK1 FOXK2 FTH1 FTSJ3 FUBP1 FYB1 G3BP1 G3BP2 GAB2 GAPDH GAPVD1 GARNL3 GATAD2A GBF1 GCN1 GFI1 GFPT1 GIGYF2 GJA10 GLYR1 GNL1 GOLGA4 GPALPP1 GPATCH8 GPC5 GPN1 GPRASP1 GRID1 GRIP1 GRIPAP1 GRK2 GRK6 GSK3A GSK3B GSTO2 GTF2F1 GTF2I GTPBP1 H1-10 H1-2 H1-3 H1-4 H1-5 H2BC26 HCFC1 HCLS1 HDAC1 HDAC2 HDAC4 HDAC5 HDAC7 HDGF HDGFL2 HDHD5 HDLBP HECTD1 HIRIP3 HIVEP2 HJURP HMG20A HMGA1 HMGCR HMGCS1 HMGN1 HMGN3 HMGXB4 HMX3 HNRNPA1 HNRNPA2B1 HNRNPA3 HNRNPC HNRNPD HNRNPH2 HNRNPK HNRNPM HNRNPU HNRNPUL1 HNRNPUL2 HS1BP3 HSF1 HSH2D HSP90AA1 HSP90AB1 HSPA2 HSPB1 HSPD1 HTATSF1 HUWE1 IARS1 IFI16 IGF2BP2 IGF2R IGSF10 IKBIP IL1RAP ILF3 IMPDH1 IMPDH2 INPP5D INSM2 IPCEF1 IQGAP2 IRAG2 IRF2BP1 IRF2BP2 IRF2BPL IRF8 IRS2 ITGA4 ITGA5 ITPR1 ITPRID2 ITSN2 IWS1 JCAD JPT1 JUND KALRN KCNC3 KCNIP3 KCNT2 KDM2A KDM5A KHDRBS1 KHSRP KIAA0930 KIAA1143 KIF16B KIF1B KIF4A KIFC1 KIFC2 KLC1 KLC2 KMT2A KPNA2 KPNA3 KRI1 KRT16 L3MBTL2 LARP1 LARP4B LARP7 LAS1L LASP1 LAT2 LATS1 LBR LCP1 LEMD3 LEO1 LIG1 LIG3 LIMA1 LIMD2 LLGL2 LMNA LMNB1 LMNB2 LMO7 LNPEP LRCH1 LRCH4 LRGUK LRRC47 LRRFIP1 LRRFIP2 LRWD1 LSM12 LSM14A LSP1 LUC7L2 LUZP1 LYAR LYN LYSMD2 MACROH2A1 MAP1A MAP1S MAP2K1 MAP3K2 MAP3K20 MAP3K7 MAP4 MAP4K3 MAPK1 MAPK8IP1 MAPRE1 MARCKS MARCKSL1 MARK1 MARK2 MARK3 MARK4 MAST3 MATR3 MBD3 MCM2 MCM3 MCM4 MCM6 MCMBP MCRIP1 MDC1 MECP2 MED1 MEF2C MEF2D MEPCE METTL3 MFAP1 MGAT4B MIA2 MICAL1 MICAL3 MICALL1 MIDEAS MINK1 MKI67 MLF2 MLLT1 MLLT10 MOB1A MORC2 MPHOSPH8 MRE11 MSH6 MTA1 MTCL1 MTDH MTFR1L MTMR10 MTMR3 MUC1 MUC16 MYBBP1A MYCBP2 MYEF2 MYH9 MYL9 MYO18A MYO9B N4BP1 NAALADL2 NACA NADK NAP1L1 NAP1L4 NASP NBN NCAPG NCBP1 NCBP3 NCF1 NCF2 NCOA3 NCOA5 NCOR1 NCOR2 NDE1 NDRG1 NDRG2 NDRG3 NEDD4L NEK3 NEK9 NELFB NELFE NF2 NFATC2IP NFRKB NHERF1 NHSL2 NIBAN1 NIBAN2 NIPBL NKAP NMUR1 NOB1 NOC2L NOL8 NOLC1 NONO NOP14 NOP2 NOP56 NOP58 NPM1 NRBP1 NRDC NRXN1 NRXN2 NRXN3 NSFL1C NSRP1 NSUN2 NT5C1B NUB1 NUCB2 NUCKS1 NUCLEOLIN NUFIP2 NUMA1 NUMBL NUP153 NUP214 NUP50 NUP98 OAS2 OGFR OSBP OSTF1 OTUD5 OXR1 PABIR1 PABIR2 PAGR1 PAK1 PAK2 PALLD PALM2AKAP2 PAN2 PANK2 PARN PARP15 PATL1 PAXX PBDC1 PBRM1 PCBP1 PCBP2 PCF11 PCM1 PCYT1A PCYT1B PDAP1 PDCD4 PDCD5 PDE4C PDHA1 PDIA6 PDLIM2 PDPK1 PDS5A PDS5B PDYN PDZD2 PEA15 PELP1 PEX19 PGK1 PGM1 PGRMC1 PGRMC2 PHACTR2 PHACTR4 PHC3 PHF10 PHF2 PHF6 PHF8 PHLDB1 PHRF1 PI4KB PICK1 PIK3AP1 PIK3C2A PIKFYVE PITX1 PKM PKN1 PLA2G4A PLEC PLEKHO2 PLIN4 PML PNISR PNKP PNN POGZ POLD3 POLH POLR2A POLR3A POP1 PPA2 PPAN PPFIA1 PPFIBP1 PPHLN1 PPIG PPIL1 PPIL4 PPP1R10 PPP1R12A PPP1R12C PPP1R16A PPP1R2 PPP1R2B PPP1R35 PPP1R9B PPP6R3 PRAM1 PRCC PRKAA1 PRKACB PRKAR1A PRKAR2A PRKAR2B PRKCA PRKCD PRKCQ PRKD2 PRKDC PRKRA PRMT8 PROSER2 PRP4K PRPF38A PRPF38B PRPF40A PRPSAP2 PRRC2A PRRC2C PRSS21 PSD4 PSIP1 PSMA3 PSMD2 PTGDR2 PTGES3 PTPN12 PTPN2 PTPN22 PTPN6 PTPRC PTTG2 PUM1 PUM2 PWWP2A PXN PYGO2 QSOX2 R3HDM1 R3HDM2 RAB11FIP1 RAB11FIP2 RAB44 RABGGTB RAD18 RAD23B RAD50 RAF1 RALBP1 RALY RANBP2 RANBP3 RAP1GAP2 RAPGEF6 RAPH1 RASA3 RASAL3 RASGRP2 RAVER1 RB1 RBBP6 RBBP8 RBM10 RBM12B RBM14 RBM15 RBM17 RBM33 RBM39 RBM5 RBM7 RBMX RBMXL1 RCAN3 RCC1 RCOR1 RCSD1 RDX RECQL5 REEP4 REN REPS1 RERE RETREG2 REXO4 RFC1 RGPD5 RGS14 RGS7 RIC8A RIF1 RIMBP3 RIMS1 RIOK1 RIPK3 RNF113A RNF169 RNF180 RNF20 RNF8 RNPS1 RPL12 RPL14 RPL28 RPL34 RPL4 RPLP2 RPRD2 RPS17 RPS3 RPTOR RREB1 RRM2 RRP12 RRP1B RRP9 RSF1 RSL1D1 RSRC2 RTL9 RTN1 RUNX1 RWDD4 S1PR1 SACK1B SAFB SAFB2 SAMD1 SAMHD1 SAMSN1 SARNP SART1 SASH1 SASH3 SATB1 SATB2 SCAF1 SCAF11 SCAF4 SCAPER SCRIB SCYL3 SDAD1 SDE2 SEC16A SEC31A SEC61B SELENOO SEMA3A SERBP1 SERPINA5 SET SETD1A SETD2 SF1 SF3A1 SF3B1 SF3B2 SH3BP1 SH3GL1 SH3KBP1 SHC1 SHOX SIPA1 SIPA1L2 SIRT1 SKA1 SKAP2 SKIC2 SKP1 SLC24A3 SLC35H1 SLC38A1 SLC4A1AP SLC9A1 SLIRP SLTM SLX4 SMAP2 SMARCA2 SMARCA4 SMARCA5 SMARCC1 SMARCC2 SMC4 SMC6 SMN1 SNIP1 SNRNP200 SNRNP70 SNTB1 SNW1 SNX1 SNX17 SNX25 SON SORBS3 SOWAHD SPAG5 SPAG9 SPECC1 SPEN SPINDOC SPN SPTAN1 SPTBN1 SQSTM1 SRBD1 SRC SRF SRFBP1 SRGN SRP72 SRPK1 SRPRA SRRM1 SRRM2 SRRT SRSF10 SRSF11 SRSF2 SRSF4 SRSF6 SRSF7 SRSF8 SRSF9 SSB SSH3 SSR1 SSRP1 SSX4 ST13 STAT5B STIM1 STIP1 STK10 STK11 STK24 STK3 STK4 STMN1 STON2 STRIP1 STRN4 STUB1 STX12 STXBP5 SUB1 SUN2 SUPT20H SUPT5H SVIL SYAP1 SYK SYMPK SYNE1 SYNPO SYNRG SYTL1 SZRD1 TAF12 TAF1B TAF2 TAF5 TAOK3 TARDBP TBC1D10B TBC1D15 TBC1D32 TBC1D4 TBC1D5 TCEA1 TCEAL3 TCF3 TCOF1 TCP11L1 TEPSIN TERF2 TERF2IP TFAP4 TFDP1 TFEB TFIP11 TFPT TGOLN2 THOC2 THRAP3 THUMPD1 TIGD1 TJAP1 TLE3 TLE4 TMC8 TMCC1 TMEM167B TMEM87A TMF1 TMOD3 TMPO TMPRSS5 TMX1 TNIK TNRC6B TOB1 TOMM70 TOP2A TOP2B TOR1AIP1 TP53BP1 TP53I11 TPD52 TPD52L2 TPI1 TPR TPX2 TRA2A TRAFD1 TRIM24 TRIM25 TRIM28 TRIP10 TRIP12 TRPC6 TSC22D4 TSLIG2 TTC33 TTLL12 TUBA1C TUBB8 TXLNA UACA UBAP2L UBE2J1 UBL7 UBR3 UBR4 UBR5 UBTF UBXN7 UFD1 UHRF1 ULK1 UNC13D UPK3BL1 URI1 USO1 USP10 USP15 USP24 USP31 USP7 USP8 UTP18 VAMP4 VAPB VASP VDAC1 VEPH1 VIM VIPAS39 VIRMA VN1R4 VPS4B VRK3 VWA7 WAPL WAS WASHC2C WDR13 WDR44 WDR55 WDR62 WDR75 WDR77 WDR87 WIPF1 WRAP53 WRNIP1 WTAP XPC XRCC1 XRN2 YBX1 YBX3 YJU2 YTHDC1 YWHAE YWHAZ YY1 ZBTB7A ZBTB8B ZC3H11A ZC3H13 ZC3H14 ZC3H15 ZC3H18 ZC3H3 ZC3H4 ZC3HAV1 ZC3HC1 ZDHHC5 ZEB2 ZFP91 ZFTRAF1 ZFYVE19 ZGPAT ZKSCAN1 ZKSCAN2 ZMYM4 ZMYND15 ZMYND8 ZNF106 ZNF148 ZNF180 ZNF185 ZNF217 ZNF302 ZNF318 ZNF333 ZNF385D ZNF395 ZNF700 ZNF740 ZNF75A ZNF768 ZNRF2 ZRANB2 ZXDB ZYX

Column: 12964_2025_2107_MOESM1_ESM.xlsx-Proteomics_24h_Quantitative-Gene
Genes (1510): AARS1 AASDHPPT ABCC12 ABCE1 ABCF1 ABHD14B ABI3 ABRACL ACAA2 ACAD9 ACADM ACADS ACADVL ACAP2 ACAT1 ACAT2 ACIN1 ACLY ACO2 ACOT13 ACP1 ACTA2 ACTB ACTBL2 ACTC1 ACTL6A ACTN1 ACTN2 ACTN4 ACTR1A ACTR1B ACTR2 ACTR3 ADA ADAR ADCY10 ADGRV1 ADH5 ADK ADNP ADRM1 ADSL ADSS2 AFF1 AFG3L2 AGBL1 AGPS AHCTF1 AHCY AHNAK AHNAK2 AHSA1 AHSG AIF1 AIFM1 AIMP1 AIP AK2 AKAP8L AKAP9 AKR1A1 AKR7A2 ALB ALDH16A1 ALDH18A1 ALDH1B1 ALDH9A1 ALDOA ALDOC ALS2 ALYREF ANKLE2 ANKRD12 ANKRD30A ANKRD36 ANP32A ANP32B ANP32E ANXA1 ANXA11 ANXA2 ANXA4 ANXA5 ANXA6 ANXA7 AP1B1 AP2A1 AP2B1 AP3D1 APEH APEX1 API5 APLP2 APMAP APOBR APOC2 APRT ARAP3 ARCN1 ARF1 ARF4 ARHGAP1 ARHGAP23 ARHGAP33 ARHGAP4 ARHGAP45 ARHGDIA ARHGDIB ARHGEF1 ARHGEF2 ARID3A ARL8B ARNT ARPC1B ARPC2 ARPC3 ARPC4 ARPC5 ASB7 ASH2L ASNS ATAD3A ATG2B ATG3 ATIC ATOX1 ATP13A1 ATP1A1 ATP2A2 ATP5F1A ATP5F1B ATP5F1C ATP5F1D ATP5IF1 ATP5ME ATP5PB ATP5PD ATP5PF ATP5PO ATP6V1A ATP6V1B1 ATP6V1B2 ATP6V1C1 ATP6V1E1 ATP6V1G1 ATP8B1 ATXN2L AZU1 B2M BAG2 BANF1 BASP1 BAX BAZ2A BCAP31 BCAT1 BCKDHA BCLAF1 BID BLM BLVRA BLVRB BOLA2 BRF1 BTF3 BTF3L4 BUB3 BUD31 BZW1 C1QBP CA2 CACYBP CAD CALM1 CALR CAMK2D CAND1 CANX CAP1 CAPG CAPN2 CAPN3 CAPNS1 CAPRIN1 CAPZA1 CAPZA2 CAPZB CASP1 CAT CBFB CBX3 CBX5 CCAR1 CCAR2 CCDC146 CCDC158 CCDC80 CCP110 CCT2 CCT3 CCT4 CCT5 CCT6A CCT7 CCT8 CD44 CDC123 CDC37 CDC42 CDC5L CDKN2A CDV3 CEBPA CELF2 CENPA CENPE CEP164 CEP250 CEP290 CES1 CFAP46 CFDP1 CFL1 CHCHD2 CHCHD3 CHD1 CHD2 CHD3 CHD4 CHERP CHI3L1 CHKB CHM CHMP2A CHORDC1 CHPF CIAPIN1 CIRBP CIT CKB CLEC2B CLIC1 CLIP1 CLPP CLTA CLTC CMPK1 CNBP CNDP2 CNGB1 CNN2 CNPY2 CNTRL COL17A1 COLGALT1 COMT COPA COPB1 COPB2 COPE COPG1 COPG2 COPS4 COPS5 CORO1A CORO1B CORO1C CORO7 COTL1 COX5A COX5B COX6B1 COXFA4 CPA6 CPNE1 CPOX CPSF6 CPSF7 CRKL CS CSE1L CSNK2A1 CSRP1 CSTB CSTF2 CTBP1 CTDP1 CTPS1 CTR9 CTSB CTSC CTSD CTSG CTSZ CUBN CUTA CUX2 CYB5B CYB5R3 CYBB CYC1 CYCS CYRIB CZIB DAAM2 DARS1 DAZAP1 DBI DBNL DBT DCTN2 DCTPP1 DCXR DDB1 DDOST DDRGK1 DDT DDTL DDX1 DDX17 DDX21 DDX39A DDX39B DDX3X DDX42 DDX5 DECR1 DEFA1 DEK DHX15 DHX9 DIAPH1 DIDO1 DIS3L2 DKC1 DLAT DLC1 DLD DLST DMXL2 DNAH11 DNAH7 DNAJA1 DNAJA2 DNAJB1 DNAJB11 DNAJC17 DNAJC8 DNAJC9 DNM1 DNM1L DNM2 DNMBP DNMT1 DNPEP DNPH1 DOCK10 DPP7 DPY30 DPYSL2 DR1 DRAP1 DRC1 DRC11L DRG1 DST DSTN DUSP3 DUT DYNC1H1 DYNC1LI1 DYNC2H1 DYNLL1 DYSF DZIP1 ECH1 ECHDC1 ECHS1 EDC4 EDF1 EEF1A1 EEF1A2 EEF1B2 EEF1D EEF1G EEF2 EFHD2 EFTUD2 EIF1 EIF2AK2 EIF2S1 EIF2S2 EIF2S3B EIF3A EIF3B EIF3C EIF3D EIF3E EIF3F EIF3G EIF3H EIF3I EIF3J EIF3K EIF3M EIF4A1 EIF4A2 EIF4A3 EIF4B EIF4G1 EIF4G3 EIF4H EIF5 EIF5A EIF5B EIF6 ELAPOR2 ELAVL1 ELOB ELOC EML4 EML5 EMSY ENO1 ENO2 ENO3 ENPEP EPRS1 ERC1 ERH ERLIN1 ERLIN2 ERP29 ERP44 ESD ESPNL ESYT2 ETFA ETFB ETHE1 EVL EWSR1 EZR FABP5 FAH FAM107B FARSA FARSB FASN FBL FBP1 FDPS FEN1 FERMT3 FH FIS1 FKBP1A FKBP2 FKBP3 FKBP4 FLNA FLNB FLNC FLT1 FOXRED1 FSCN1 FUBP1 FUS FUT8 G3BP1 G3BP2 G6PD GAA GALK1 GANAB GAPDH GAR1 GART GATD3 GBP1 GCN1 GDI2 GET3 GFM1 GGCT GID8 GINS2 GLA GLO1 GLOD4 GLRX GLRX3 GLUD1 GLYCTK GM2A GMFG GMPPA GMPS GNA12 GNAL GNB1 GNB2 GNG5 GNG7 GNS GOLGA4 GOLGB1 GOLPH3 GOLPH3L GOT2 GPATCH4 GPI GPX1 GRB2 GRHPR GRIK1 GRIK4 GRIP1 GRPEL1 GRSF1 GRWD1 GSDMD GSN GSPT1 GSR GSTK1 GSTO1 GSTP1 GTF2F2 GTF2I GTF3C3 GTF3C4 H1-0 H1-10 H1-2 H1-3 H1-4 H1-5 H1-8 H2AC1 H2AC18 H2AC21 H2AC4 H2AX H2AZ2 H2BC3 H3-3A H3C1 H3C15 H4C1 HADH HADHA HADHB HARS1 HBA1 HBB HCFC1 HCLS1 HDAC1 HDAC2 HDGF HDGFL2 HDHD2 HDLBP HEATR4 HEATR6 HEBP1 HEXB HIBADH HINT1 HINT2 HK1 HLA-A HLA-B HLA-C HMGA1 HMGB1 HMGB2 HMGB3 HMGCS1 HMGN1 HMGN2 HNRNPA0 HNRNPA1 HNRNPA2B1 HNRNPA3 HNRNPAB HNRNPC HNRNPD HNRNPDL HNRNPF HNRNPH1 HNRNPH2 HNRNPH3 HNRNPK HNRNPL HNRNPLL HNRNPM HNRNPR HNRNPU HNRNPUL1 HNRNPUL2 HP1BP3 HPCA HPRT1 HSBP1 HSD17B10 HSD17B4 HSP90AA1 HSP90AB1 HSP90B1 HSPA1A HSPA1L HSPA4 HSPA4L HSPA5 HSPA6 HSPA8 HSPA9 HSPB1 HSPD1 HSPE1 HSPH1 HYOU1 HYPK IAH1 IARS1 ICAM3 IDH1 IDH2 IDH3A IDH3B IFNA7 IGF2BP2 ILF2 ILF3 ILK IMMT IMPA1 IMPDH2 INTS1 IP6K3 IPO4 IPO5 IQCE IQGAP1 IRF2BP2 ISOC2 ITGAL ITGAM ITGB1 ITGB2 ITGB4 ITGB5 ITPR1 JARID2 JPT1 KANK1 KARS1 KATNAL2 KCNH4 KDM5A KHDRBS1 KHSRP KIAA1143 KIAA1614 KIF16B KIF1B KIF5A KPNA1 KPNA3 KPNB1 KRT1 KRT10 KRT2 KRT6A KRT9 KTN1 LAMP2 LAP3 LARP1 LARS1 LASP1 LBR LCP1 LDHA LDHAL6B LDHB LETM1 LGALS1 LIG1 LMCD1 LMNA LMNB1 LMNB2 LMO7 LONP1 LONP2 LRP12 LRPPRC LRRC47 LRRC59 LRRCC1 LRRIQ1 LSM1 LSM14A LSM2 LSM7 LSP1 LTA4H LUC7L2 LYAR LYPLA1 LYPLA2 LYZ MACROH2A1 MACROH2A2 MAGOH MAN2B1 MANF MAP2K1 MAP4 MAP4K4 MAP7D2 MAPK1 MAPK14 MAPK8 MAPRE1 MAPRE2 MARCKS MARCKSL1 MAT1A MAT2A MAT2B MATR3 MBD3 MBNL1 MCM2 MCM3 MCM4 MCM5 MCM6 MCM7 MCTS1 MDH1 MDH2 ME2 MED4 METAP1 METAP2 METTL22 MGAT4B MIF MIPEP MKI67 MKS1 MMS19 MNDA MON1A MPST MPV17 MRPL1 MRPL10 MRPL12 MRPL47 MSN MT-CO2 MTA2 MTAP MTDH MTHFD1 MTHFD2 MTPN MUC16 MYCBP MYCBP2 MYDGF MYH1 MYH10 MYH11 MYH14 MYH7 MYH7B MYH9 MYL1 MYL12A MYL6 MYO18A MYO18B MYO1F MYO1G MYO5C NAA10 NAA15 NAA16 NAA38 NAALADL1 NACA NAMPT NANP NANS NAP1L1 NAP1L4 NAPA NAPRT NARS1 NASP NAV1 NAV2 NAXE NCOA6 NDRG1 NDUFA5 NDUFA8 NDUFAB1 NDUFB1 NDUFB10 NDUFS1 NDUFS3 NDUFS5 NDUFS8 NDUFV2 NEB NEDD8 NHERF1 NIT2 NME1 NME2 NMT1 NNT NOLC1 NOMO1 NONO NOP2 NOP56 NOP58 NPC2 NPEPPS NPLOC4 NPM1 NRDC NSDHL NSF NSFL1C NSUN5 NUB1 NUBP2 NUCB2 NUCKS1 NUCLEOLIN NUDC NUDT21 NUDT5 NUMA1 NUP210 NUP210L NUP50 NUP62 NUP85 NUP93 NUTF2 OAT OGDH OGFR OLA1 OSTF1 OTUB1 OXA1L OXCT1 OXSR1 P4HB PA2G4 PABPC1 PABPC3 PABPC4 PABPN1 PAFAH1B2 PAFAH1B3 PAICS PAK2 PARK7 PARP1 PARVG PBDC1 PCBP1 PCBP2 PCCA PCLO PCMT1 PCNA PCNP PDAP1 PDCD4 PDCD5 PDCD6 PDCD6IP PDHA1 PDHA2 PDHB PDIA3 PDIA4 PDIA6 PDLIM1 PDXK PEA15 PEBP1 PEPD PES1 PFAS PFDN1 PFDN2 PFDN5 PFDN6 PFKL PFN1 PGAM1 PGD PGK1 PGK2 PGLS PGM1 PGM2 PHB1 PHB2 PHF5A PHF6 PHGDH PI4KA PIK3AP1 PIN1 PIP4K2A PITPNM2 PKHD1 PKM PLD3 PLD4 PLEC PLEK PLIN3 PLIN4 PLPBP PLS1 PLS3 PNN PNP POC5 POLD1 POLDIP3 POLR2A POLR2C POLR2E POTEE PPA1 PPA2 PPFIA2 PPIA PPIB PPIF PPIH PPIL1 PPM1G PPP1CA PPP1CB PPP1R12A PPP1R14B PPP1R7 PPP1R9B PPP2R1A PPT1 PQBP1 PRDX1 PRDX2 PRDX3 PRDX4 PRDX5 PRDX6 PREP PRKAR1A PRKCSH PRKDC PRKRA PRMT1 PRP4K PRPF19 PRPF31 PRPF8 PRPS1 PRRC1 PRSS1 PRTN3 PSAP PSIP1 PSMA1 PSMA2 PSMA3 PSMA4 PSMA5 PSMA6 PSMA7 PSMA8 PSMB1 PSMB10 PSMB2 PSMB3 PSMB4 PSMB6 PSMB7 PSMB8 PSMB9 PSMC1 PSMC2 PSMC3 PSMC4 PSMC5 PSMC6 PSMD1 PSMD10 PSMD11 PSMD13 PSMD14 PSMD2 PSMD4 PSMD7 PSME1 PSME2 PSME3 PSPC1 PSPH PTBP1 PTBP3 PTGES3 PTMA PTPN6 PTPRC PUF60 PUM3 PUS1 PYCARD PYGB PYGL RAB11A RAB15 RAB1A RAB31 RAB35 RAB5C RAB7A RAC2 RACK1 RAD23A RAD23B RAD50 RALY RAN RANBP1 RANBP2 RANBP3 RANGAP1 RAP1A RAP1GDS1 RARS1 RAVER1 RB1 RBBP4 RBBP7 RBM14 RBM25 RBM26 RBM28 RBM3 RBM39 RBM4B RBM8A RBMX RCC1 RCC2 RCSD1 RDX RERE REV3L RFC4 RHOA RIF1 RNASEH2A RNASET2 RNH1 RNPEP RNPS1 RO60 RPA1 RPA3 RPIA RPL10 RPL10A RPL11 RPL12 RPL13 RPL13A RPL14 RPL15 RPL17 RPL18 RPL18A RPL19 RPL21 RPL22 RPL23 RPL23A RPL24 RPL26 RPL26L1 RPL27 RPL27A RPL28 RPL29 RPL3 RPL30 RPL31 RPL32 RPL34 RPL35 RPL35A RPL36 RPL36A RPL37A RPL38 RPL4 RPL5 RPL6 RPL7 RPL7A RPL7L1 RPL8 RPL9 RPLP0 RPLP1 RPLP2 RPN1 RPN2 RPS10 RPS11 RPS12 RPS13 RPS14 RPS15 RPS15A RPS16 RPS17 RPS18 RPS19 RPS2 RPS20 RPS21 RPS23 RPS24 RPS25 RPS26 RPS27 RPS27A RPS27L RPS28 RPS29 RPS3 RPS3A RPS4X RPS4Y1 RPS4Y2 RPS5 RPS6 RPS7 RPS8 RPS9 RPSA RRBP1 RSL1D1 RSU1 RTCB RTF2 RTRAF RUVBL1 RUVBL2 RYR2 S100A11 S100A4 S100A6 S100A8 S100A9 SAE1 SAFB SAFB2 SALL4 SAMD9 SAMHD1 SAMM50 SAP18 SAR1A SARNP SART3 SATB1 SCG2 SCP2 SDCBP SDCCAG8 SDHA SDHB SEC13 SEC22B SEC23A SEC31A SERBP1 SERPINB1 SERPINB8 SERPINE2 SERPINH1 SET SETBP1 SETX SF1 SF3A1 SF3A3 SF3B1 SF3B2 SF3B3 SF3B4 SF3B5 SFI1 SFN SFPQ SGTA SH3BGRL SH3BGRL3 SHMT2 SKAP2 SKIC2 SKIC8 SKP1 SLC1A5 SLC25A24 SLC25A4 SLC25A5 SLC3A2 SLIRP SMARCA2 SMARCA4 SMARCA5 SMC1A SMC2 SMC3 SMC4 SMCHD1 SMG1 SMTN SND1 SNRNP200 SNRNP35 SNRNP70 SNRPA SNRPA1 SNRPB SNRPC SNRPD1 SNRPD2 SNRPD3 SNRPE SNU13 SNX12 SNX3 SNX6 SOD1 SOD2 SORD SPR SPTAN1 SPTBN1 SPTBN2 SQSTM1 SRGN SRI SRM SRP14 SRP72 SRP9 SRRM1 SRRM2 SRRT SRSF1 SRSF10 SRSF2 SRSF3 SRSF4 SRSF5 SRSF6 SRSF7 SRSF9 SSB SSBP1 SSR1 SSR4 SSRP1 ST13 STAT2 STAU1 STIP1 STK10 STK24 STK26 STMN1 STMN2 STOML2 STRAP STRBP STXBP2 STXBP5L SUB1 SUCLA2 SUCLG1 SUCLG2 SUGT1 SULT1A1 SUMF2 SUMO1 SUMO2 SUPT16H SUPT5H SYNCRIP SYNE1 SYNE2 TACC2 TAGLN2 TALDO1 TAPBP TARDBP TARS1 TASOR2 TBC1D2 TBC1D5 TBCA TBCB TCEA1 TCEAL3 TCERG1 TCOF1 TCP1 TDRD9 TENT5B TERF2IP TES TFAM THOC3 THRAP3 THYN1 TIA1 TIMCC TIMELESS TIMM13 TIMM44 TKFC TKT TLN1 TMA7 TMED2 TMF1 TMOD3 TMPO TMSB4X TNPO1 TOE1 TOMM22 TOMM40 TOMM70 TOP1 TOP1MT TOP2A TOP2B TOR1AIP1 TPD52 TPD52L2 TPI1 TPM1 TPM2 TPM3 TPM4 TPP1 TPP2 TPR TPRKB TPT1 TRA2B TRAP1 TRIM24 TRIM25 TRIM28 TRIM47 TRIOBP TRMT112 TSNAX TTC1 TTLL12 TTN TUBA1A TUBA1B TUBA4A TUBA4B TUBAL3 TUBB TUBB2A TUBB3 TUBB4A TUBB4B TUBB6 TUBB8 TUBG1 TUFM TWF2 TXN TXNDC12 TXNDC17 TXNDC5 TXNL1 TXNRD1 TYMP U2AF1 U2AF2 U2SURP UACA UBA1 UBA2 UBA3 UBA5 UBAP2L UBE2D2 UBE2H UBE2I UBE2K UBE2L3 UBE2L6 UBE2M UBE2N UBE2V1 UBE2V2 UBQLN1 UBQLN2 UBTF UCHL3 UCHL5 UFM1 UGGT1 UGP2 UHRF1 ULK2 UMPS UPF1 UQCRB UQCRC1 UQCRC2 UQCRH USO1 USP24 USP5 UTP18 UTRN VAMP8 VAPA VARS1 VASP VAT1 VBP1 VCL VCP VDAC1 VDAC2 VDAC3 VIM VPS13C VPS13D VPS35 VPS4B VRK1 VTN WARS1 WDFY3 WDHD1 WDR1 WDR33 XPNPEP1 XPO1 XRCC5 XRCC6 XRN2 YARS1 YBX1 YBX3 YLPM1 YWHAB YWHAE YWHAG YWHAH YWHAQ YWHAZ YY1 ZC3H11A ZC3H15 ZC3H18 ZC3H4 ZFAND2B ZNF229 ZNF750 ZNFX1 ZRANB2 ZYX
